Paper: PMC9459072
Gene lists read by software from the paper's tables and supplementary files (Rummagene). Names were converted to human gene symbols, whatever the organism studied; row order is not kept.

Column: main.nxml--Primer
Caption: was used as a loading control gene. The qRT-PCR primer sequences are given to **Table 1**  Real-Time Polymerase Chain Reaction Primer Used in This StudyiNOSCOX-2IL-1βIL-5IL-6IL-13TNF-αNLRP3GAPDH
Genes (6): IL5, GAPDH, IL13, IL6, PTGS2, NLRP3
